Paper: PMC5520403
Source: Rummagene, which extracts columns of genes from supplementary tables. Genes are given as human symbols even where the study used another organism, and not in the table's order.

Column: bcj201756a.nxml--Gene_ID
Caption: all, 141 genes showed |fold difference| >2 and P<0.05, whereas 42 genes, listed in **Table 2**  List of genes most significantly associated with proteasome inhibitor (PI) resistance (|fold difference| >2; P<0.01)SLC1A4NEK3GLAAKNAARHGAP27LY96DLSTMSL3SQRDLNCAPH2PLK1S1MRI1TARS2OBFC2ARAB8AABHD2LMF2C6orf48TUBA4AHSPA1BTFEBRNF170SOX12ZNFX1-AS1C2orf69PTPN18PRKD2KHKPAQR6HIST1H2BDCERKUBE2KLYSMD1GPSM3MNAT1WFS1MYH9CYTIPSVIPARSASFMBT2POLR3GL
Genes (40): DLST POLR3GL RAB8A MSL3 H2BC5 TUBA4A AKNA PTPN18 SVIP ARSA HSPA1B KHK LYSMD1 MRI1 CERK PAQR6 MNAT1 KIZ PRKD2 NABP1 MYH9 TFEB TARS2 UBE2K SQOR LY96 ABHD2 LMF2 WFS1 SOX12 RNF170 GPSM3 NEK3 GLA CYTIP SLC1A4 NCAPH2 ARHGAP27 C2orf69 SFMBT2
